Source: Rummagene, which extracts columns of genes from supplementary tables. Genes are given as human symbols even where the study used another organism, and not in the table's order.

Genes (64): ABRAXAS1, ATM, ATR, BARD1, BRCA2, BRIP1, CCND3, CCNE1, CD274, CD79A, CD79B, CDC73, CDH1, CDH18, CDK12, CDK4, CDK6, CDK8, CDKN1A, CDKN1B, CDKN1C, CDKN2A, CDKN2B, CDKN2C, CEBPA, CENPA, CHD1, CHD2, CHD4, CHEK1, CHEK2, CIC, CREBBP, FANCA, FANCC, FANCD2, FANCE, FANCF, FANCG, FANCI, FANCL, FANCM, HLA-B, MITF, MUTYH, MYCL, NF2, NOTCH4, NT5C2, NTRK3, PALB2, PARP1, PARP2, PARP3, PCDH11X, PIK3C2B, PIK3C3, PLCG2, PPP6C, PTPRS, RAD51C, RB1, RNF43, SLX4
Column: pbaf026_supplemental_file.docx-0-NTHL1

Genes (64): CRKL, CRLF2, CSF1R, CSF3R, CSMD1, CSMD3, CTCF, CTLA4, CTNNA1, CTNNB1, CUL3, CUL4A, CXCR4, CYLD, DAXX, DCUN1D1, DDR2, DICER1, DNAJB1, DNMT3A, DNMT3B, DOT1L, EED, EGFR, EIF1AX, ERCC1, ERCC2, ERCC3, ERCC4, ERCC5, GEN1, HLA-C, MKNK1, MLH1, MLH3, MRE11, MSH2, MSH3, MSH6, MYCN, NBN, NFE2L2, NPM1, NUP93, NUTM1, PDCD1, PIK3C2G, PIK3CA, PLK2, PMS1, PMS2, PRDM1, PRKDC, PTPRT, RAD50, RAD51, RAD51B, RAD51D, RAD52, RAD54L, RBM10, ROS1, XRCC2, XRCC3
Column: pbaf026_supplemental_file.docx-0-BRCA1

Genes (63): ABL1, ABL2, ACVR1B, AKT1, AKT2, AKT3, ALK, ALOX12B, AMER1, APC, AR, ARAF, ARFRP1, ARID1A, ARID1B, ARID2, ARID5B, ASXL1, ASXL2, ATRX, AURKA, AURKB, AXIN1, AXIN2, AXL, B2M, BAP1, BCL2, BCL2L1, BCL6, BCOR, BCORL1, BIRC3, BLM, BMPR1A, BRAF, BRD4, BRD7, BRINP3, BTG1, BTG2, BTK, CALR, CARD11, CASP8, CBFB, CBL, CCND1, CCND2, LTK, MPL, MYD88, NCOR2, NRAS, P2RY8, PDCD1LG2, PIK3CB, PNRC1, PREX2, PTPRO, QKI, RECQL4, RPS6KA4
Column: pbaf026_supplemental_file.docx-0-RPA1

Genes (63): MAF, MST1, MYOD1, NKX2-1, NRG1, NSD3, PAK1, PDGFRA, PIK3CD, POLD1, PRKAR1A, RAB35, REL, RPS6KB2, RSPO2, RUNX1T1, SDC4, SDHA, SDHAF2, SDHB, SDHC, SDHD, SETD2, SF3B1, SGK1, SH2B3, SH2D1A, SHQ1, SLIT2, SMAD2, SMAD3, SMAD4, SMARCA4, SMARCB1, SMARCD1, SMO, SNCAIP, SOCS1, SOX10, SOX17, SOX2, SOX9, SPEN, SPOP, SPTA1, SRC, SRSF2, STAG2, STAT3, STAT4, STAT5A, STAT5B, STK11, STK40, SUFU, SYK, TAF1, TBX3, TCF3, TCF7L2, TENT5C, TERT, TET1
Column: pbaf026_supplemental_file.docx-0-RUNX1

Genes (63): ACVR1, BBC3, BCL10, BCL2L11, BCL2L2, CCN6, CD74, CYP17A1, CYP2D6, DDR1, DIS3, DNMT1, DPYD, EPHB4, ETV4, ETV5, EZR, H3C2, MST1R, NCOA3, NKX3-1, NSD1, PAK3, PDGFRB, PIK3CG, PIM1, POLE, RAC1, RET, RPTOR, TGFBR1, TGFBR2, TIPARP, TMEM127, TMPRSS2, TNFAIP3, TNFRSF14, TOP1, TOP2A, TP53, TP63, TRAF2, TRAF7, TRIM58, TRPC5, TSC1, TSC2, TSHR, U2AF1, VEGFA, VEGFB, VHL, WRN, WT1, XIAP, XPO1, YAP1, YES1, ZBTB16, ZBTB2, ZNF217, ZNF703, ZNRF3
Column: pbaf026_supplemental_file.docx-0-TET2

Genes (64): EMSY, EP300, EPCAM, EPHA2, EPHA3, EPHA5, EPHA7, EPHB1, ERBB2, ERBB3, ERBB4, ERG, ERRFI1, ESR1, ETV6, EWSR1, EZH2, FAS, FAT1, FBXW7, FGF10, FGF12, FGF14, FGF19, FGF23, FGF3, FGF4, FGF6, FGF7, FGFR1, FGFR2, FGFR3, FGFR4, FH, FLCN, FLT1, FLT3, FLT4, FOXA1, FOXL2, FOXO1, FOXP1, FRS2, FUBP1, FYN, GABRA6, GATA1, GATA2, GATA3, MERTK, MTAP, NCOR1, NOTCH1, NSD2, PAK5, PDK1, PIK3R1, PPARG, PPP2R2A, PRKN, RAD21, RHEB, RIT1, TYRO3
Column: pbaf026_supplemental_file.docx-0-EIF4E

Genes (62): GATA6, GID4, GLI1, GNA11, GNA13, GNAQ, GNAS, GPS2, GREM1, GRIN2A, GRM3, GSK3B, H1-2, H2BC5, H3-3A, H3-3B, H3-4, H3-5, H3C1, H3C10, H3C11, H3C12, H3C13, H3C3, H3C4, H3C6, H3C8, HDAC1, HDAC2, HGF, HLA-A, HNF1A, HOXB13, HRAS, HSD3B1, HSP90AA1, ICOSLG, ID3, IDH1, IDH2, IFNGR1, IGF1, IGF1R, IGF2, IKBKE, IKZF1, IL10, IL7R, INHA, MTOR, NEGR1, NOTCH2, NTRK1, PAX5, PGR, PIK3R2, PPM1D, PTCH1, PTPRD, RAF1, RHOA, UGT1A1
Column: pbaf026_supplemental_file.docx-0-GATA4

Genes (63): INPP4A, INPP4B, INSR, IRF2, IRF4, IRS1, IRS2, JAK1, JAK2, JAK3, JUN, KAT6A, KDM5A, KDM5C, KDM6A, KDR, KEAP1, KEL, KIT, KLF4, KLHL6, KMT2A, KMT2C, KMT2D, KRAS, LATS1, LATS2, LMO1, LRP1B, LYN, MAGI2, MALT1, MAP2K1, MAP2K2, MAP2K4, MAP3K1, MAP3K13, MAPK1, MAPK3, MAX, MCL1, MDC1, MDM2, MDM4, MED12, MEF2B, MEN1, MET, MGA, MYC, NAV3, NF1, NFKBIA, NOTCH3, NTRK2, PBRM1, PHOX2B, PIK3R3, PPP2R1A, PTEN, RARA, RASA1, RICTOR
Column: pbaf026_supplemental_file.docx-0-INHBA

Paper: PMC12624259
